Gene lists read by software from the paper's tables and supplementary files (Rummagene). Names were converted to human gene symbols, whatever the organism studied; row order is not kept.

Genes (19): BLTP3A, CENPE, CLCA1, COL12A1, DGKD, DUT, EYS, GPR88, KIF11, MLKL, NPFFR2, NPNT, PLEKHH3, PLK4, RAD50, RNF133, SVIL, VARS1, YME1L1
Column: 41467_2018_7067_MOESM4_ESM.xlsx-Table-Gene
Caption: For all families we used standard clinical variant filtering (Supplementary Methods **1**)  Supplementary Data 1

Paper: PMC6372641
